Paper: PMC10196397
Source: Rummagene, which extracts columns of genes from supplementary tables. Genes are given as human symbols even where the study used another organism, and not in the table's order.

Column: Data_Sheet_1.docx-0-Supplementary_Table_1_Sequences_of_the_primers_used_for_the_analysis_of_mRNA_levels_in_T_CD4_lymphocyte_subsets
Caption: IL-10 in Treg cells. Furthermore, 18S-ribosomal rRNA was used as the housekeeping gene (22) (**Supplementary Table S1**)  Click here for additional data file
Genes (8): FOXP3, GATA3, IFNG, IL10, IL4, IL6, TBX21, TNF
